Paper: PMC4710036 (part 1 of 3)
Gene lists read by software from the paper's tables and supplementary files (Rummagene). Names were converted to human gene symbols, whatever the organism studied; row order is not kept.

Column: 13148_2015_168_MOESM2_ESM.xlsx-Sheet1-Unnamed_14
Genes (15): AHRR, AKR1B1, APEH, CANT1, CST11, ELOVL4, FGG, HBE1, HIVEP3, LTK, MGAT5B, MUC4, NEGR1, PI3, SLC43A3

Column: 13148_2015_168_MOESM3_ESM.xlsx-ES_vs_LS-Unnamed_13
Genes (601): AATF, ABCB1, ABLIM2, ACAP1, ACSL5, ADAM2, ADAM28, ADAMTS2, ADARB2, ADCY7, ADCY9, ADGRD1, ADGRE3, ADM, ADORA2A, ADPRH, AFAP1, AGAP1, AGAP2, AJAP1, ALDH1A3, ALPL, AMZ1, ANK1, ANKRD11, ANKRD6, ANO1, ANO7, ANP32D, APOB, APOL3, APOL6, APP, ARAP2, ARHGAP30, ARHGEF10, ARHGEF10L, ARHGEF2, ARHGEF3, ARL11, ARMC2, ARMC3, ARNT2, ARRB2, ASB8, ATAD3A, ATAD3C, ATP10A, ATP11A, ATP2B4, AVP, AVPR1B, AXIN1, B3GAT1, BAIAP2, BAIAP2L1, BANK1, BANP, BLOC1S2, BTN3A2, C11orf87, C12orf43, C1QC, C9orf72, CACNA1C, CACNA1D, CAMK1D, CAMTA1, CARD6, CBFA2T3, CBX2, CCDC172, CCDC33, CCDC39, CCDC40, CCDC60, CCDC88C, CCND1, CCR7, CD28, CD300C, CD37, CD58, CD6, CDC42BPB, CDH11, CDH17, CDH2, CDK2AP1, CELF5, CELSR1, CETP, CFLAR, CHLSN, CHRNA4, CHRNB2, CHST9, CHSY1, CIDEC, CILP, CIMIP1, CITED4, CLCN7, CLCNKB, CLNK, CLPTM1L, CNDP2, CNR2, COL11A2, COL23A1, COL5A3, COL6A3, CPQ, CREB5, CRHR1, CRTAC1, CSMD1, CSMD2, CST7, CSTF3, CTNNA2, CTSZ, CTTN, CWF19L2, CXCR5, CYTH4, DCAF4L2, DEAF1, DENND1B, DENND3, DEPDC1, DGKA, DIABLO, DIP2C, DLG2, DLX5, DMBT1, DNAAF5, DNAH17, DNMT1, DNMT3B, DNTT, DOCK1, DOK1, DPP6, DPY30, DSTYK, DTHD1, DYNC2I1, DYSF, E2F2, EBF3, EHD1, EIF3B, EIF3G, ELMO1, ELOF1, EMP2, EMP3, EP400, EPAS1, EPB41, EPHA1, EPHB2, ERG, ERICH1, ERLIN2, ESPN, ETV3L, ETV7, EXOC2, EZR, F2R, FAAP20, FAM193A, FAM234A, FAM53B, FAM78B, FAM90A7, FANCA, FAT1, FAXC, FBLN2, FCHO1, FGF1, FGF14, FILIP1, FLNC, FLOT1, FOXI1, FOXK2, FUCA1, FYB2, GABBR1, GABRB3, GALNT5, GAREM1, GDF3, GFOD1, GFRA2, GGT1, GIPC1, GJC2, GK2, GLI2, GLT1D1, GMDS, GP9, GPR132, GPR158, GPRC5C, GPRIN2, GRID1, GRIK2, GSDMD, GSE1, GTF2IRD1, HCLS1, HDAC10, HDAC4, HERPUD2, HFE, HHATL, HID1, HIPK2, HIVEP3, HLA-DOA, HLA-DPA1, HOOK1, HOXD13, HOXD8, HPDL, HPGDS, HPN, HSPA12A, HTRA1, IFI16, IFT38, IGDCC4, IGSF21, IKZF3, IL17RE, IL18BP, IL2RA, INPP5A, IQCE, IQSEC1, IRF5, ITPR3, ITPRIPL1, IVNS1ABP, JAG2, JAKMIP1, KCNG1, KCNH4, KCNIP4, KCNJ11, KCNJ8, KCNK1, KCNQ1, KCTD5, KDM4B, KIAA0513, KIAA0930, KIAA1671, KIF13B, KIF26A, KIRREL3, KLHDC8B, KLHL29, KLKB1, KNDC1, KRT1, KRTAP8-1, LAIR1, LARP4B, LEMD3, LGALS1, LGMN, LGR6, LHFPL2, LHPP, LIF, LILRB2, LMO3, LMO7, LPAR2, LPCAT1, LPIN1, LRP5, LRRC27, LRRC8C, LRRFIP1, LTA, LY75, MACC1, MAD1L1, MAN1A1, MAN2B2, MARCO, MAS1L, MB, MBP, MCPH1, MDGA2, MECOM, MEN1, MGAT1, MGMT, MIDN, MKNK2, MLIP, MLLT6, MMRN1, MOB3A, MOSMO, MPG, MPHOSPH9, MRPL42, MRPL45, MTUS2, MUC7, MUCL3, MYB, MYCN, MYO16, MYO1F, MYO7B, MYT1L, NAA40, NAGPA, NAPSA, NBEAL2, NCALD, NCAM1, NCKAP1L, NCOR2, NCR2, NDUFAF6, NDUFS6, NDUFS8, NDUFV1, NFASC, NFE2L3, NFKBIL1, NHSL1, NKAIN3, NMUR1, NOD1, NOTCH3, NPR3, NRG1, NRXN1, NSFL1C, NSG1, NT5C3A, NTHL1, NTRK3, NUAK1, NXN, OASL, OBSCN, OGFOD3, OSBPL3, OXT, P3H2, PACRG, PALD1, PARP4, PC, PCCA, PCDH7, PCGF3, PCID2, PCNX3, PDLIM3, PDX1, PFKFB3, PHACTR1, PHF23, PHLDB3, PID1, PIEZO1, PKD1L1, PLAC8, PLAC9, PLAGL1, PLCD3, PLEK, PLEKHA2, PLEKHA7, PLEKHG1, PNLDC1, POLG2, POLN, PPFIA1, PPP1R1C, PPP1R3C, PRF1, PRICKLE2, PRKAG2, PRKAR1B, PRKCA, PRKD1, PRPF8, PRR5, PTPN6, PTPRC, PTPRG, PTPRN2, PTPRR, PTPRU, PTPRZ1, PWWP2B, PXMP4, QPRT, QTGAL, RAB11FIP1, RAB32, RAB38, RAB5IF, RAC2, RAD21, RADIL, RAP1GAP, RAP1GAP2, RASA3, RASAL3, RASSF1, RAX2, RBM33, RBP7, RCAN3, REEP4, RELT, RFC2, RFFL, RFT1, RFTN1, RGMA, RGS12, RHOBTB1, RHOH, RIMBP2, RIPOR2, RNASE2, RNF144B, RNLS, RNPEPL1, ROBO1, RPTOR, SATB1, SATB2, SCARA5, SCML4, SCN4A, SCN5A, SDE2, SDF4, SDHA, SDK1, SEMA3B, SERTAD2, SFSWAP, SFT2D3, SH2B1, SH3BP4, SHANK2, SHC2, SHISA2, SKI, SLAMF7, SLC12A6, SLC15A4, SLC16A14, SLC1A3, SLC1A5, SLC22A11, SLC22A12, SLC25A20, SLC35D3, SLC35E2B, SLC38A8, SLC5A2, SLC7A1, SLC7A2, SLC7A9, SLC8A2, SLC9D1, SLCO5A1, SLFN12L, SLX4, SMOC2, SMYD4, SNX20, SNX29, SOAT2, SORBS1, SORCS2, SOX21, SPATA31H1, SPATS1, SPATS2, SPNS3, SPSB4, SPTBN1, ST3GAL1, STARD13, STAT3, STC2, STK24, STK32C, STOM, SUCLG2, SWSAP1, SYT17, SYTL3, TACC1, TACC2, TAGAP, TASOR, TBC1D10C, TBCD, TBXAS1, TCF21, TCF7L2, TCN1, TEC, TECTA, TEX30, TFDP1, TGFBRAP1, THAP4, THEMIS, TINAGL1, TIPE1, TLDC2, TLN2, TLR1, TLR5, TM6SF1, TM9SF1, TMC6, TMCC2, TMEM131, TMEM132C, TMEM132E, TMEM144, TMEM92, TMTC4, TNF, TNFRSF10B, TNFRSF21, TNFSF8, TNS3, TNS4, TOP1MT, TOX, TP73, TPRA1, TRAF1, TRAPPC3, TRAPPC9, TRIM15, TRIM27, TRIM31, TRIM42, TSPAN32, TSPAN9, TTC17, TXK, UBAC2, UBE2K, UBE3D, UNC13D, UNC5A, UNKL, USP4, UTRN, UXS1, VARS1, VENTX, VWA7, VWDE, WIPI2, WNT5B, WSCD2, XCL2, ZBTB12, ZBTB38, ZBTB46, ZBTB8B, ZDHHC14, ZFP2, ZFPM1, ZFPM2, ZFYVE28, ZNF217, ZNF423, ZNF425, ZNF668

Column: 13148_2015_168_MOESM3_ESM.xlsx-ES_vs_LS-Unnamed_29
Genes (971): AAR2, ABCC4, ABCF3, ABHD10, ABHD16A, ABI3BP, ABLIM1, ABR, ABTB3, ACACA, ACAP3, ACCS, ACOT6, ACOT7, ACSF3, ADA2, ADAM33, ADAMTS10, ADAMTS14, ADAMTS2, ADAP1, ADARB2, ADGRA1, ADGRB1, ADRM1, AEN, AFAP1, AGAP1, AHCYL1, AK1, ALKBH2, ALLC, AMMECR1L, ANGPTL6, ANKMY1, ANKRD11, ANKRD39, ANKRD45, ANKS1A, ANKS1B, AP1M2, APC, APCDD1, APOL2, ARHGAP1, ARHGAP12, ARHGAP21, ARHGAP24, ARHGAP27, ARHGAP31, ARHGAP9, ARHGEF10, ARID5B, ARPP21, ARSG, ASB14, ASB2, ASPSCR1, ATAT1, ATF6B, ATG4B, ATG7, ATP2C2, ATP6V0A2, ATP8B1, ATP8B3, B4GALNT3, BACH2, BAD, BAIAP2, BAIAP3, BANP, BATF, BBS2, BCL9, BCO1, BDKRB2, BEND4, BIK, BMERB1, BRD2, BRD9, BRSK2, BTBD18, BTBD8, BTBD9, C11orf58, C14orf93, C1QTNF2, C1QTNF7, C1orf115, C22orf42, CA13, CABCOCO1, CABP1, CACNA2D1, CACNA2D2, CACNB2, CALCOCO2, CALHM2, CAMK1, CAMKK1, CANT1, CAP2, CAPZB, CARD14, CASZ1, CATIP, CATSPER4, CBFA2T3, CBX5, CC2D2A, CCDC136, CCDC167, CCDC57, CCDC68, CCDC85B, CCDC88B, CCDC88C, CCDC9B, CCN1, CCN2, CCNH, CCNP, CCR6, CD58, CDC42EP1, CDH1, CDH10, CDH12, CDH5, CDH9, CDHR2, CDK15, CDK6, CFAP100, CFAP74, CFLAR, CGA, CHAMP1, CHD5, CHFR, CHN2, CHPF2, CHRNG, CHST14, CIART, CILP2, CIMAP1C, CIMAP2, CIMIP5, CKM, CLDN11, CLDN19, CMIP, CNRIP1, CNTNAP1, COL11A1, COL11A2, COL15A1, COL18A1, COL23A1, COL4A2, COL9A2, COL9A3, COMT, COPS8, COX4I2, COX6B2, CPEB1, CPEB3, CPN1, CPNE2, CPT1A, CPZ, CREB5, CRIM1, CRISPLD2, CRK, CRTC1, CRYBB3, CRYGA, CRYGN, CS, CSF2RB, CSGALNACT2, CSNK1G2, CSPG4, CST6, CTAGE1, CTBP1, CTDP1, CTDSPL, CTNND1, CUL9, CUX1, CUX2, CYGB, CYP27B1, CYP27C1, CYTH1, DAO, DAPK3, DCPS, DCT, DCTN4, DDAH2, DDX54, DEF6, DEF8, DENND3, DEPDC5, DGKD, DGLUCY, DHRS11, DIXDC1, DLG2, DLG4, DMKN, DMP1, DNAH10, DNAH6, DNAJC11, DNALI1, DNASE1L2, DNMT3A, DNMT3L, DPF3, DPH7, DRC1, DSG3, DTNA, DTX3, DTX4, DUS1L, DYNC1H1, DYNC1I1, DYRK2, ECH1, EFNA2, EGFL8, EHMT2, EIF3G, ELFN1, ELL2, ELSPBP1, EMILIN1, ENTPD7, EOGT, EP400, EPCAM, EPG5, EPHX1, ERCC1, ERI1, ERMAP, ESD, ESR1, EVA1A, EXOC3L4, EXT1, EXTL3, F10, F3, FAAH, FADD, FAM110C, FAM110D, FAM131A, FAM180A, FAM187B, FAM193A, FAM20C, FAM234B, FAM78B, FAM8A1, FBLN1, FBN3, FBXO27, FBXO40, FBXW8, FCHO1, FECH, FER, FEZ1, FFAR2, FFAR4, FGD2, FGD4, FGF12, FGF2, FHIP2B, FHL2, FILIP1, FIP1L1, FLI1, FLOT1, FLT4, FMOD, FOXI1, FOXK1, FOXK2, FREM2, FRMD4A, FRMPD2, FSCN2, FSTL1, FUT6, FUT8, FYB2, GABRB3, GABRD, GALNT2, GALNT9, GALR3, GAS7, GATB, GCC1, GCNT2, GET4, GFPT1, GFRA3, GGT7, GIGYF1, GJA8, GJB3, GLRB, GMDS, GNA11, GNAS, GNG12, GNG7, GNMT, GNRH2, GPD1, GPR180, GPR3, GPR37L1, GPR88, GPT, GPX1, GRIN2B, GRK5, GRM4, GRPEL2, GRTP1, GSC2, GSG1L, GSN, GSTCD, GTF2H4, GUCA2A, H1-0, HAPLN3, HAS1, HCAR1, HCRT, HDAC4, HEXIM1, HGF, HGS, HKDC1, HLA-E, HLCS, HMGCS2, HNRNPUL1, HOXA10, HPCAL1, HRH1, HROB, HSPA1B, HSPB8, HTR1D, HTT, IFI27, IFNAR2, IFT140, IFT172, IGF2BP1, IGFBP4, IGFBP6, IGLON5, IGSF9B, IKZF1, IL10RB, IL18BP, IL34, IL40, INCENP, INSC, INSIG1, IQSEC1, ISYNA1, ITCH, ITGA6, ITGAE, ITIH5, ITLN1, ITPKB, JAKMIP1, JAKMIP2, JAKMIP3, JARID2, JCAD, KALRN, KANK1, KANK2, KANK4, KANSL3, KATNIP, KCNIP1, KCNJ12, KCNK3, KCNK4, KCNN3, KCNQ1, KCNQ2, KCP, KCTD14, KDM2B, KDM4B, KIAA0930, KIF12, KIF13A, KIF26B, KIF5B, KIRREL3, KISS1, KLHL21, KLHL31, KMT2C, KRAS, KRT16, KRTAP2-1, KXD1, LAMA5, LAMB2, LANCL2, LARGE2, LARP4, LCN9, LDHA, LDHD, LDLRAD3, LGALS3BP, LGI2, LHPP, LIG4, LIMS2, LINGO3, LIPC, LITAF, LMBR1L, LMF1, LMNTD1, LMO4, LMO7, LMTK1, LOC728392, LONRF2, LPIN1, LPIN3, LPP, LRP1B, LRPAP1, LRRC2, LRRC59, LRRFIP1, LTBP1, LTN1, LYN, LZTS2, MACROD1, MACROH2A2, MAD1L1, MAEL, MAGOH, MAMSTR, MAN1C1, MANBA, MAP1B, MAP3K20, MAP3K9, MAP6D1, MAP7, MAPK15, MBP, MBTPS1, MDFI, MDFIC, MED15, MEGF6, METRN, METTL27, MEX3D, MGAM, MGAT5B, MGMT, MGRN1, MGST1, MIB2, MICA, MIEF1, MISP, MLNR, MMEL1, MMP20, MON1A, MOV10L1, MPDU1, MPO, MPP3, MPP4, MPP7, MPZL2, MRGPRE, MRPL21, MSANTD1, MSRA, MTA1, MTERF4, MTSS1, MUC21, MUC4, MUC5B, MXRA7, MYH9, MYL6B, MYLK2, MYO10, MYO18A, MYO1C, MYO7B, MYOF, MYOM2, MYT1L, NCEH1, NCOR2, NDST4, NDUFC2, NEDD9, NENF, NEURL3, NFIC, NFU1, NGFR, NHLH1, NHSL1, NHSL3, NLE1, NLRP12, NMRAL1, NOM1, NOS2, NOSTRIN, NOTCH3, NPB, NPTX2, NR0B2, NR1H4, NR2F1, NR2F6, NRSN1, NRSN2, NRTN, NSD3, NSUN4, NSUN7, NT5E, NTM, NTSR2, NUMA1, NXN, OCLN, OGFOD3, OPCML, OR2J2, OR6S1, OSBPL5, OSBPL7, OSCP1, P2RX5, P2RX7, PACS2, PAK6, PAM, PANK1, PARP12, PAX5, PCGF5, PCNX2, PCOLCE, PDCD1, PDE1B, PDE7A, PDE7B, PDIA5, PDLIM2, PDLIM3, PDLIM4, PDZRN3, PEBP4, PER1, PFKL, PFKP, PGAM1, PGGT1B, PHACTR1, PHETA2, PHKB, PHLDB3, PIK3R6, PIMREG, PIP4K2A, PITPNA, PITRM1, PLA1A, PLA2R1, PLCB2, PLCH1, PLEKHB1, PLIN5, PLLP, PLOD2, PLXNA1, PLXNA4, PLXNB1, POFUT4, POLD3, POLE, POLR2C, POMT2, POR, POU6F2, PPARGC1A, PPDPF, PPFIBP2, PPIL1, PPM1E, PPM1F, PPM1G, PPP1R13B, PPP1R1B, PPP1R3E, PPP2R3A, PRAG1, PRAP1, PRDM1, PRDM16, PRKAG2, PRKAR1B, PRKCQ, PRKCZ, PRKN, PRKRIP1, PROKR1, PRPF8, PRR12, PRTN3, PSD3, PSMB5, PSTPIP1, PTDSS1, PTPRE, PTPRF, PTPRN2, PURA, PUSL1, PVR, PWWP2B, QPRT, R3HCC1L, RAB11FIP3, RAB37, RAB3B, RAB3D, RAB3IL1, RAB4A, RAB4B, RADIL, RAE1, RALGPS2, RAP1GAP, RAP1GAP2, RAPGEF3, RARA, RARRES1, RASA3, RASAL2, RASAL3, RASGEF1C, RASIP1, RASL10B, RASL11B, RASSF2, RASSF8, RAX2, RB1, RBFOX2, RBFOX3, RBM17, RBM19, RBM24, RBM47, RBMS1, RBPMS, RCVRN, RDM1, REM2, RETREG1, RFESD, RFLNA, RFTN2, RGS14, RGS22, RHBDF2, RHBDL2, RHOU, RILP, RIMBP2, RIMS1, RIN2, RIOK3, RLN3, RND2, RNF13, RNF180, RNF182, RNF39, RNF40, RNPEPL1, ROBO4, ROPN1, RPL22, RPRM, RPS15, RPS6KA2, RPTOR, RRM2, RRP12, RSAD1, RTKN, RTN3, RUNX3, RYBP, S100A16, SAE1, SBF1, SBSPON, SCNN1A, SCNN1B, SCOC, SCRT2, SCUBE1, SDC4, SDK2, SEC16A, SECISBP2L, SECTM1, SELENBP1, SEMA3B, SEMA4B, SEMA5B, SEPHS1, SERP2, SERPINB6, SERPING1, SETD1B, SFMBT2, SFSWAP, SGK1, SH2D4A, SH3GL1, SH3PXD2A, SH3RF3, SHF, SHTN1, SIK3, SINHCAF, SIX5, SKAP1, SLC16A5, SLC25A2, SLC27A1, SLC27A2, SLC35F3, SLC38A10, SLC38A7, SLC39A11, SLC44A2, SLC45A2, SLC45A4, SLC46A1, SLC49A4, SLC5A12, SLC6A20, SLC6A9, SLC7A4, SLC7A5, SLC7A8, SLC8A3, SLC9A3, SLC9D1, SLFN12L, SLIT3, SLMAP, SLN, SMAD7, SMIM24, SMTN, SMYD3, SNED1, SNTG2, SNX8, SOD3, SORBS2, SORCS2, SPATA20, SPEF1, SPI1, SPIDR, SPRING1, SRF, SRGAP3, SRM, SS18L2, SSBP3, ST7, STAC3, STAP2, STARD13, STC2, STEAP1, STIM1, STK10, STK24, STK32C, STOX2, STPG4, STX2, SUCLA2, SULF2, SUMF2, SUN1, SUSD2, SYNE1, SYNE3, SYNGR1, SYNPO, TACSTD2, TADA2B, TAF4, TBC1D14, TBC1D21, TBCD, TBCE, TCEA2, TCERG1L, TCF19, TDRD10, TEF, TENT4A, TERB1, TES, TFAP4, TFF2, TFF3, TGFBR2, TGIF1, TH, THAP3, THBS1, TMEM119, TMEM120A, TMEM128, TMEM132C, TMEM200A, TMEM237, TMEM25, TMEM9, TMPRSS6, TNFAIP2, TNK1, TNNT3, TNPO2, TNR, TPCN2, TPM4, TPO, TRAF4, TRAPPC9, TRARG1, TREH, TREML1, TRIB2, TRIL, TRIM10, TRIM21, TRIM40, TRIM65, TRPM1, TRPM2, TRPM4, TRPM5, TRPV3, TRPV4, TSC22D4, TSPAN14, TSPAN4, TSPAN9, TTBK1, TTC33, TTYH3, TXLNA, UBE2D1, UBXN2A, UNC5A, USP13, USP18, USP43, USP44, USP7, UST, UVSSA, VARS1, VAV2, VGLL4, VIP, VPS18, VPS52, VSIG10L, VWA5B2, VWA7, VWCE, WDFY4, WDR25, WDR37, WDR70, WDSUB1, WWC1, WWOX, WWP1, XXYLT1, YPEL3, YTHDC1, YTHDF2, ZBTB20, ZBTB4, ZDHHC7, ZMIZ1, ZMYND10, ZNF232, ZNF251, ZNF267, ZNF343, ZNF365, ZNF385A, ZNF396, ZNF423, ZNF445, ZNF490, ZNF518A, ZNF574, ZNF577, ZNF598, ZNF766, ZNF844, ZPBP, ZSCAN20, ZSCAN21, ZSWIM4

Column: 13148_2015_168_MOESM3_ESM.xlsx-MS_vs_LS-Unnamed_13
Genes (669): ABR, ACAP1, ACSL5, ACTN2, ADAM18, ADAM2, ADAM28, ADAMTS16, ADAMTS17, ADAMTS2, ADARB2, ADCY7, ADCY9, ADGRD1, ADGRE3, ADORA2A, AGAP1, AGAP2, AGO2, AJAP1, AKR1E2, ALG1L2, ALOX5AP, ALPG, ANK1, ANK3, ANKRD11, ANKRD6, ANO1, ANO7, AOAH, APOB, APOC2, APOL3, APP, ARAP3, ARHGAP22, ARHGAP30, ARHGEF10, ARHGEF10L, ARHGEF28, ARL11, ARMC2, ARNT2, ARRB2, ASAP2, ASB8, ASCL2, ATAD3A, ATAD3C, ATP10A, ATP11A, ATP2B4, ATP8A2, AVP, AXIN1, B3GAT1, B4GALNT3, BAIAP2, BANP, BATF, BIN2, BMF, BRDT, BRINP3, BRSK2, BTN3A2, BTNL2, C11orf87, C15orf40, C1QC, C1orf141, C6orf136, CACNA1C, CACNA1D, CACNA1G, CACNG5, CAMK1D, CAMKK1, CAMTA1, CANT1, CAPN8, CARD11, CBFA2T2, CBFA2T3, CBX7, CCDC172, CCDC33, CCDC40, CCDC85A, CCDC88C, CCL24, CCR7, CD160, CD28, CD300C, CD37, CD38, CD4, CD58, CD6, CD86, CD93, CDC42BPB, CDH11, CDH17, CETN1, CHLSN, CHRD, CHRM1, CHRNA4, CHSY1, CILP, CITED4, CLCN7, CLDN14, CLDN18, CLMN, CLNK, CLPTM1L, CLRN2, CNR2, COL14A1, COL4A2, CPXM2, CREB5, CRTAC1, CSF3R, CSMD1, CST7, CTNNA2, CTSZ, CTTN, CYBC1, CYFIP1, CYTH4, DAPP1, DARS1, DCAF4L2, DCHS2, DDR1, DDX17, DEAF1, DENND1B, DENND3, DIABLO, DIDO1, DIP2C, DLC1, DLG2, DLGAP2, DNAAF5, DNMT3B, DNTT, DOCK1, DPF3, DPP6, DSCAML1, DSTYK, DTHD1, DYNC2I1, DZIP1, EIF3B, EIPR1, ELMO1, ELOF1, EMP2, EP400, EPAS1, EPHB2, EPHB6, ERG, ERICH1, ERLIN2, ESPNL, ESRRG, ETV3L, EXOC2, EYA4, F2R, FAAP20, FAM193A, FAM234A, FAM53B, FAM90A7, FAT1, FAXC, FBLN2, FCER1G, FCHO1, FGF14, FHIT, FILIP1, FLOT1, FLT3, FMN2, FOXI1, FOXK2, FRMD4A, FRMD4B, FSTL3, FUCA1, GABBR1, GABRB3, GABRG3, GALNT1, GALNT16, GALNT5, GAREM1, GATA6, GET4, GFOD1, GGT1, GINS4, GIPC1, GJB2, GLB1L2, GLI2, GLIS1, GLT1D1, GNAI2, GNPDA2, GP9, GPR132, GPR37, GPR37L1, GPR68, GRB10, GREB1, GRID1, GRTP1, GSE1, H6PD, HCLS1, HDAC4, HECW1, HFE, HID1, HIPK2, HIVEP3, HLA-C, HLA-DMB, HLA-DOA, HLA-DPA1, HLA-DRA, HPGDS, HS3ST3A1, HSH2D, HSPA12A, HTRA1, HTT, IFI16, IFRD1, IFT38, IL17RE, IL18BP, IL2RA, INF2, ING3, INPP5A, IQCE, IQSEC1, IRAK3, IRF5, ITGA4, ITGAE, ITIH5, ITPR1, ITPR3, JAG2, JAKMIP1, JPH1, KALRN, KCND2, KCNF1, KCNIP4, KCNJ16, KCNJ5, KCNJ8, KCNK1, KCNQ1, KCTD5, KIAA0930, KIAA1217, KIAA1671, KIF13B, KIRREL3, KLHL29, KRT1, LAMA2, LAPTM5, LARP4B, LDLRAD2, LGMN, LGR6, LHPP, LIF, LILRB2, LIMD2, LMOD2, LMTK1, LPAR2, LPCAT1, LRP5, LRRC27, LRRFIP1, LRRN1, LY6G5C, MACC1, MAD1L1, MAEA, MAGI1, MAN2B2, MAP4K2, MARCO, MAS1L, MBP, MCF2L, MEST, METTL22, MGAT1, MGMT, MIDN, MLIP, MLLT6, MMRN1, MOB3A, MORC1, MPG, MPHOSPH9, MSI2, MSRA, MTMR11, MTUS2, MYB, MYCN, MYO10, MYO1G, MYO7B, MYOM2, MYT1L, NAA11, NAALAD2, NAGPA, NALCN, NBEAL2, NCALD, NCAM1, NCKAP1L, NCOR2, NCR2, NDST1, NDUFS6, NDUFS8, NDUFV1, NF1, NFASC, NFE2L3, NFKBIL1, NIBAN3, NLGN2, NLRP14, NMUR1, NMUR2, NOS1, NOTCH3, NOTCH4, NPAS2, NPR3, NRAP, NRROS, NSFL1C, NT5C3A, NTHL1, NUAK1, NXN, OBSCN, OGFOD3, OLFM2, OR13A1, OR3A1, OVCH1, OXER1, OXT, PACC1, PACRG, PACS2, PALD1, PAX5, PBX1, PCCA, PCNT, PCNX3, PDGFA, PDLIM3, PEX14, PFKFB3, PGBD5, PGK2, PHACTR1, PHF12, PHYHIP, PID1, PIEZO1, PIK3CD, PITPNC1, PKD1L1, PKD1L2, PKN1, PLA2G2F, PLAC8, PLAGL1, PLCD3, PLCH1, PLEK, PLEKHA2, PLEKHA7, PLEKHF1, POLN, POLR3E, POM121C, POM121L12, PON3, PPFIA1, PPP1R16B, PPP1R1C, PPP2R2C, PREP, PRF1, PRICKLE2, PRKAR1B, PRKCA, PRKCQ, PRKCZ, PRKD1, PROM2, PRPF8, PRR16, PRR4, PRR5, PRR5L, PSMB8, PTGER4, PTPN6, PTPRG, PTPRN2, PTPRR, PTPRU, PWWP2B, QPRT, QTGAL, RAB11FIP1, RAB11FIP3, RAB32, RAB37, RAB5IF, RAD52, RADIL, RAP1GAP2, RASA3, RASSF1, RAX2, RBM33, RCAN3, REEP4, RFC2, RFFL, RFT1, RFX4, RGMA, RGS10, RGS12, RHO, RHOBTB1, RHOH, RIMBP2, RMDN1, RNASE2, RNPEPL1, ROBO3, RPH3AL, RPS6KA2, RPTOR, RRAD, RSRP1, RUNX1, RYR2, SATB1, SATB2, SCARA3, SCARA5, SCARB1, SCARF1, SCML4, SCN4A, SCN5A, SDF4, SDHA, SDK1, SDK2, SEC16B, SEMA3B, SERPINB5, SERTAD2, SFMBT2, SFSWAP, SFT2D3, SH3BP4, SH3PXD2B, SHANK2, SHC2, SKAP1, SKI, SLAMF7, SLC12A6, SLC12A7, SLC15A4, SLC17A9, SLC1A3, SLC22A11, SLC22A12, SLC25A31, SLC26A9, SLC35E2B, SLC35F4, SLC37A1, SLC38A8, SLC43A2, SLC51A, SLC5A2, SLC6A1, SLC7A5, SLC7A9, SLC9A3, SLC9D1, SLCO3A1, SLCO5A1, SLFN12L, SLX4, SMOC2, SMYD4, SNX20, SNX29, SOAT2, SORBS1, SORCS2, SORL1, SPAM1, SPATA31F1, SPATA31H1, SPATC1L, SPATS2, SPEG, SPNS3, SPO11, SPSB4, SPTBN1, SRSF10, ST3GAL1, ST8SIA1, STARD13, STAT5A, STAU2, STC2, STK32C, STOM, SWSAP1, TACC1, TACC2, TAFA2, TBC1D10C, TBC1D12, TBC1D16, TBC1D24, TBC1D28, TBCD, TBXAS1, TCERG1L, TCF7L2, TCN1, TECTA, TEKT5, TENM4, TERT, TEX35, TFDP1, TGFBRAP1, THAP4, THEMIS, THSD4, TINAGL1, TIPE1, TLDC2, TLR1, TM6SF1, TMC6, TMCC2, TMEM106C, TMEM131, TMEM132B, TMEM132C, TMEM198, TMPRSS5, TMTC4, TNF, TNFRSF10A, TNFRSF21, TNFSF8, TNS3, TNS4, TNXB, TOP1MT, TOPAZ1, TOX, TRAF1, TRAPPC9, TRIM27, TRIM29, TRIM42, TRPC7, TRRAP, TSBP1, TSHR, TSPAN32, TSPAN9, TTC22, TTLL8, TXK, UBAC2, UBE2K, UNC5A, UNKL, USP42, USP43, UTRN, UXS1, VANGL2, VARS1, VDR, VENTX, VWA3B, VWF, WASF3, WDR37, WDR81, WIPF1, WIPI2, WNT5B, WSCD2, XCL2, ZBTB12, ZBTB17, ZBTB38, ZBTB46, ZC3H3, ZDHHC14, ZFP2, ZFP64, ZFPM1, ZFPM2, ZFYVE28, ZIM2, ZNF138, ZNF423, ZNF425, ZNF648, ZNF668, ZNFX1, ZP3

Column: 13148_2015_168_MOESM3_ESM.xlsx-MS_vs_LS-Unnamed_30
Genes (1553): ABCC4, ABCF3, ABHD10, ABHD16A, ABI1, ABI3BP, ABL1, ABLIM2, ABR, ABTB3, ACACA, ACOT6, ACOT7, ACOX3, ACOXL, ACTN3, ADA2, ADAM33, ADAMTS10, ADAMTS14, ADAMTS2, ADAP1, ADARB2, ADCK5, ADCY2, ADGRA1, ADGRB1, ADGRG1, ADGRL1, ADRM1, AFAP1, AFF3, AGAP1, AGBL2, AGO2, AGPAT4, AHCYL1, AHDC1, AHNAK, AIRE, AK1, AKAP8L, ALDH1L1, ALPG, ALPL, AMMECR1L, AMOTL1, ANGPT4, ANGPTL6, ANKDD1A, ANKFN1, ANKK1, ANKLE2, ANKMY1, ANKRD11, ANKRD34A, ANKRD39, ANKRD45, ANKS1A, ANKS1B, ANO7, ANO9, ANXA9, AP1M2, APC, APC2, APCDD1, API5, APOBEC3B, APOBR, APOC4, APOL2, AQP12A, ARGLU1, ARHGAP12, ARHGAP23, ARHGAP24, ARHGAP44, ARHGAP9, ARHGEF10, ARID5B, ARL13B, ARPP21, ARSG, ASAP2, ASB10, ASB14, ASB18, ASB2, ASPSCR1, ATAT1, ATF6B, ATG14, ATG2B, ATG4B, ATP11A, ATP13A5, ATP1A2, ATP2A2, ATP4B, ATP5MC2, ATP6V0A2, ATP6V0A4, ATP6V1C2, ATP6V1G1, ATP8B1, ATP8B2, ATXN7L3, AURKB, AXL, B4GALNT4, BACH2, BAD, BAG6, BAIAP2, BAIAP3, BANF2, BANP, BATF, BBS2, BCL11B, BCL2L15, BCL9, BCO1, BDKRB2, BEND4, BICRA, BIK, BLK, BLOC1S1, BLOC1S4, BMERB1, BMP8A, BOC, BORCS5, BRD2, BRSK2, BTBD18, BTBD8, BTBD9, BTNL2, C11orf52, C11orf58, C14orf93, C1QTNF2, C1QTNF7, C1QTNF8, C1R, C1orf21, C1orf52, C2CD2, C2orf78, C5orf24, C6orf136, C6orf47, C9orf152, CA13, CA5A, CA7, CABCOCO1, CABP1, CABP4, CABP7, CACNA1C, CACNA1H, CACNA2D1, CACNA2D2, CACNB2, CACNB4, CALCOCO2, CALHM3, CAMK1, CAMKK1, CAMSAP3, CAMTA1, CAP2, CAPN2, CAPRIN1, CAPZB, CARD14, CARS2, CASQ1, CASZ1, CATIP, CATSPER4, CBFA2T3, CBX5, CC2D2A, CCDC136, CCDC167, CCDC170, CCDC197, CCDC57, CCDC68, CCDC85B, CCDC88B, CCDC88C, CCDC9B, CCN1, CCN2, CCN4, CCNH, CCNO, CCNP, CCNT1, CCR6, CD300LG, CD302, CD47, CD58, CD6, CD86, CDC42BPB, CDC42EP1, CDH1, CDH10, CDH12, CDH9, CDHR2, CDHR4, CDK10, CDK15, CDK2AP1, CDK6, CDYL, CELF2, CELF3, CEND1, CFAP100, CFAP65, CFAP74, CFAP91, CGA, CGB8, CGREF1, CHAC1, CHAMP1, CHAT, CHCT1, CHD3, CHFR, CHLSN, CHN2, CHORDC1, CHRNA6, CHRNG, CHST14, CHST8, CIART, CIITA, CILP2, CIMAP1C, CIMAP2, CIMAP3, CKM, CLCC1, CLDN11, CLDN19, CLEC3A, CLIC3, CLMN, CLN6, CMIP, CMKLR1, CNN1, CNRIP1, CNTN6, CNTNAP1, COIL, COL11A1, COL11A2, COL15A1, COL18A1, COL1A1, COL23A1, COL4A2, COL5A2, COL6A1, COL9A2, COL9A3, COLEC11, COMT, COPS8, COQ3, COQ5, CORO1B, COX6B2, CPA5, CPEB1, CPEB3, CPED1, CPLX3, CPNE2, CPT1A, CR1L, CRACDL, CRAMP1, CREB5, CRISPLD2, CRK, CRLS1, CRTC1, CRY2, CRYBB3, CRYGA, CRYGN, CS, CSF1, CSNK1G2, CSPG4, CSPG5, CST6, CTAGE1, CTBP1, CTDP1, CTDSPL, CTNND1, CTNND2, CTNS, CTSG, CTSH, CUL5, CUL9, CUX1, CUX2, CYFIP2, CYGB, CYP1A1, CYP1B1, CYP27C1, CYP4F12, CYP8B1, CYTH1, DAGLA, DAO, DAPK3, DBN1, DCPS, DCT, DCTN1, DCTN4, DDAH1, DDAH2, DDX54, DDX59, DEF6, DEF8, DENND2A, DENND3, DEPDC5, DGLUCY, DHX36, DIP2C, DIS3L, DIXDC1, DLG2, DLG4, DLGAP3, DLK1, DMAP1, DMKN, DMP1, DNAAF5, DNAH10, DNAH11, DNAH5, DNAH6, DNAI2, DNAI3, DNAJC11, DNALI1, DNASE1L2, DNMT3A, DNMT3L, DOCK6, DPEP1, DPF3, DPH7, DRC1, DRC9, DRD3, DSCAML1, DTNA, DTX4, DUS1L, DUSP5, DYRK2, DZIP1, EBF3, ECM1, EDN2, EDN3, EFNA2, EGFL8, EHMT2, EIF3G, EIF3M, EIF4G1, ELF3, ELFN1, ELL2, ELP6, ELSPBP1, ENTPD3, ENTPD7, EOGT, EP400, EPB42, EPCAM, EPG5, EPHA10, EPHX1, EPHX2, EPS8L1, ERBB2, ERBB3, ERCC1, ERGIC1, ERI1, ERMAP, ERN1, ESD, ESR1, ESYT2, ETNK2, EVA1A, EXOC3L4, EXOC6B, EXT1, EXTL3, EYA1, F10, F3, FAAH, FADD, FAM110C, FAM110D, FAM131A, FAM13A, FAM171A1, FAM171B, FAM180A, FAM187B, FAM193A, FAM193B, FAM204A, FAM20C, FAM234B, FAM53A, FAM78B, FAM8A1, FAT1, FAXDC2, FBLIM1, FBLN1, FBLN2, FBN3, FBRSL1, FBXO17, FBXO2, FBXO27, FBXO40, FBXW8, FCGRT, FCHO1, FCMR, FECH, FER, FER1L5, FEZ1, FFAR2, FFAR4, FGD2, FGD4, FGF12, FGF2, FGG, FHIP2B, FHL2, FHOD1, FILIP1, FIP1L1, FKBP1B, FLI1, FLOT1, FLT4, FMOD, FNDC7, FOXI1, FOXK1, FOXK2, FREM2, FREY1, FRMD1, FRMD4A, FRMPD2, FSCN2, FSD1, FSTL1, FSTL3, FUT6, FYB2, GABBR1, GABRA5, GABRD, GABRG1, GALK2, GALNS, GALNT12, GALNT2, GALNT9, GALR3, GANAB, GAS2, GAS7, GCC1, GCFC2, GCNT2, GEMIN5, GET4, GFPT1, GFRA3, GGT1, GGT7, GIGYF1, GINS2, GIPC1, GJA8, GJB3, GLI2, GLI3, GLIS2, GLRB, GLRX2, GLT1D1, GLTPD2, GMDS, GNA12, GNAS, GNG12, GNG7, GNMT, GNPDA2, GNRH2, GOLM1, GOLT1A, GORASP2, GPBAR1, GPD1, GPR137B, GPR151, GPR153, GPR180, GPR20, GPR3, GPR37L1, GPR88, GPSM1, GPX1, GPX5, GPX7, GRAMD1B, GRB10, GREM2, GRM4, GSC2, GSDME, GSE1, GSG1L, GSN, GSTCD, GTF2B, GUCY2C, H1-0, H4C2, HAPLN3, HAS1, HBZ, HCAR1, HCRT, HDAC4, HDDC2, HDLBP, HEPHL1, HEXIM1, HGF, HGS, HHIPL2, HIGD1A, HILPDA, HIP1R, HKDC1, HLA-E, HLCS, HMGCS2, HMSD, HMX2, HNF4A, HOXA10, HPCAL1, HRH1, HRH2, HROB, HSD17B2, HSPA12B, HSPA1B, HSPA2, HSPB8, HTR1D, HTR3D, HTT, ICAM5, ICMT, IFI27, IFNLR1, IFT172, IFT57, IGF1R, IGF2BP1, IGFBP1, IGFBP4, IGFBP6, IGSF3, IGSF9B, IL10RB, IL17D, IL17RE, IL17REL, IL18BP, IL1RN, IL20RA, IL22RA1, IL34, IL40, IL5RA, INPP5A, INSC, IPO5, IPO7, IQCE, IQGAP3, IQSEC1, ISYNA1, ITCH, ITGA6, ITGAE, ITGAM, ITIH5, ITLN1, ITPK1, ITPKB, IYD, JAKMIP1, JAKMIP2, JAKMIP3, JDP2, JPT1, KALRN, KANK1, KANK2, KANK4, KANSL3, KATNIP, KBTBD11, KCNA7, KCNE4, KCNIP1, KCNIP3, KCNJ12, KCNJ5, KCNK10, KCNK3, KCNN3, KCNQ1, KCNQ2, KCNT1, KCP, KDM2B, KDM4B, KIAA0232, KIAA0930, KIAA1614, KIAA1755, KIF12, KIF13A, KIF13B, KIF19, KIF1A, KIF26A, KIF26B, KIF5A, KIF5B, KIFC1, KIRREL3, KLF13, KLHL21, KLHL29, KLHL36, KMT5B, KNDC1, KRT16, KRT77, KRT83, KRTAP2-1, KXD1, LAMA3, LAMA5, LAMB2, LANCL2, LARGE2, LCN9, LDB1, LDB3, LDHA, LDHD, LDLRAD3, LETM1, LGALS3BP, LGI2, LGI4, LGMN, LHPP, LIG4, LIMS2, LIN9, LIPC, LIPE, LITAF, LMBR1L, LMBRD1, LMF1, LMO4, LMO7, LMTK1, LMTK3, LOC728392, LPAR5, LPIN1, LPIN3, LPP, LRP1B, LRP5, LRPAP1, LRRC14B, LRRC2, LRRC27, LRRC4B, LRRC59, LRRFIP1, LTBP1, LTBP3, LUC7L, LY6G5C, LY6G6D, LYN, LYPD3, LZTS2, MACF1, MACROD1, MACROH2A2, MAD1L1, MAGOH, MAMSTR, MAN1C1, MAN2C1, MANEAL, MAP1B, MAP2K3, MAP3K11, MAP3K20, MAP3K9, MAP4K1, MAP4K3, MAP6D1, MAP7, MAPK15, MAPK8IP3, MARCKSL1, MBP, MBTPS1, MC4R, MCC, MCF2L, MCL1, MCM7, MCOLN3, MDFI, MDFIC, MECR, MED15, MEGF6, METAP1D, METRN, METTL27, MFAP5, MGAT5B, MGMT, MIA2, MIB2, MICA, MIEF1, MINPP1, MISP, MLNR, MMP20, MOGAT3, MON1A, MORN1, MOV10L1, MPDU1, MPO, MPP2, MPP3, MPP4, MPP7, MPPED1, MPZL2, MRAP2, MRGPRE, MRGPRF, MRM3, MRPL21, MRPL48, MRPS2, MSANTD1, MSRA, MTA1, MTARC2, MTERF1, MTMR12, MTMR6, MTOR, MTSS1, MUC21, MUC4, MUC5B, MUC6, MXRA7, MXRA8, MYADML2, MYEF2, MYH9, MYL11, MYL2, MYL3, MYL6B, MYLK2, MYO10, MYO18A, MYO1C, MYO1H, MYO7A, MYO7B, MYOF, MYOM2, MYOT, MYRF, MYT1L, NABP2, NBEAL2, NCALD, NCAPH, NCCRP1, NCEH1, NCOR2, NDFIP2, NDRG1, NDST4, NDUFB8, NDUFC2, NDUFS7, NDUFV1, NEDD1, NEDD4L, NEDD9, NEK3, NENF, NEU3, NEURL3, NF1, NFATC1, NFATC4, NFIC, NFU1, NGEF, NGFR, NHLH1, NHP2, NHSL1, NHSL3, NKAIN3, NKD2, NLE1, NMUR2, NOSTRIN, NOTCH3, NOTCH4, NPB, NPFF, NPTX2, NQO1, NR0B2, NR1H4, NR2F1, NR2F6, NRAP, NRBF2, NRN1L, NRP2, NRSN1, NRSN2, NRTN, NSUN4, NSUN7, NT5E, NTM, NTN1, NTN4, NTPCR, NTSR2, NUMA1, NUP85, NXN, OAS1, OBSCN, OCLN, ODF2L, OGFOD3, OLR1, OPCML, OPN3, OR12D3, OR6A2, OR6S1, OSBPL7, OSCP1, OTOP3, OXTR, P2RX5, P2RX7, P2RY2, P4HA2, P4HB, PACS2, PADI3, PAK5, PAK6, PAM, PANK1, PAOX, PAPLN, PAQR9, PARP12, PARP15, PAX5, PCGF3, PCGF5, PCLAF, PCP4L1, PDCD1, PDE1B, PDE1C, PDE2A, PDE4C, PDE7B, PDGFB, PDIA5, PDLIM2, PDLIM3, PDLIM4, PDZRN3, PEBP4, PGAM1, PHACTR1, PHETA2, PHYHIP, PI3, PIEZO1, PIGM, PIK3R2, PIK3R6, PIMREG, PIP4K2A, PIP4P2, PIP5K1A, PISD, PITPNA, PKHD1L1, PKN1, PLA1A, PLA2G4D, PLA2G5, PLA2R1, PLAG1, PLCB2, PLCB4, PLCE1, PLCH1, PLCH2, PLD1, PLD6, PLEK2, PLEKHB1, PLEKHG3, PLEKHG5, PLEKHG6, PLIN5, PLLP, PLOD2, PLPPR4, PLXNA1, PLXNA4, PLXNB1, PLXNB2, PMP22, PNPLA2, PNPLA6, PODXL, POLD3, POLR2C, POMGNT2, POMT2, POP7, POR, POU6F2, PPARGC1A, PPDPF, PPFIBP2, PPM1G, PPP1R13B, PPP1R18, PPP1R1B, PPP1R3E, PPP2R3A, PRAG1, PRAP1, PRDM1, PRDM16, PRKACA, PRKAG2, PRKAR1B, PRKCZ, PRKN, PRL, PRND, PROCR, PROKR1, PROSER2, PROX2, PRR12, PRRC1, PRRC2A, PRSS12, PRSS27, PSMB5, PSMC4, PSMD6, PSMD7, PSORS1C1, PSTPIP1, PTGER2, PTK7, PTP4A1, PTP4A3, PTPRE, PTPRF, PTPRN2, PUF60, PURA, PUSL1, PVR, PWWP2B, PXDN, PYROXD2, QPRT, R3HCC1L, RAB11FIP3, RAB21, RAB34, RAB37, RAB3B, RAB3IL1, RAB4A, RAD54B, RADIL, RAE1, RALGDS, RALGPS2, RAP1GAP, RAP1GAP2, RAPGEF3, RAPSN, RARA, RARRES1, RASA3, RASAL2, RASAL3, RASGEF1C, RASIP1, RASL11B, RASSF2, RASSF8, RAX2, RB1, RBFOX2, RBFOX3, RBM17, RBM19, RBM24, RBM47, RBMS1, RBP2, RCN1, RCOR1, RCVRN, RELB, REM2, REPIN1, RETREG1, RFFL, RFLNA, RFTN2, RFX2, RFX4, RGL2, RGMA, RGR, RGS11, RGS14, RGS22, RGS9BP, RHBDF2, RHBDL2, RHBG, RHOU, RILP, RILPL1, RIMBP2, RIMS1, RIN2, RIPOR1, RIT2, RLBP1, RLN3, RND1, RND2, RNF13, RNF144A, RNF180, RNF182, RNF207, RNF39, RNPEP, RNPEPL1, ROBO4, ROPN1, RP1L1, RPL22, RPL24, RPL31, RPLP1, RPRM, RPS15, RPS6KA2, RPS6KC1, RPTOR, RRAD, RRM2, RRP12, RSAD1, RTBDN, RTKN, RTN3, RTN4RL1, RTN4RL2, RTP1, RUNX3, RYBP, S100A16, SAE1, SALL4, SBSPON, SCAND3, SCGN, SCN4A, SCN4B, SCNN1A, SCNN1B, SCNN1D, SCOC, SCRT2, SCTR, SDC4, SDK1, SDK2, SEC14L1, SECISBP2L, SECTM1, SELENBP1, SEMA3B, SEMA4B, SEMA5B, SEMA6B, SENP3, SEPHS1, SEPHS2, SERP2, SERPINA6, SERPINB6, SERPING1, SETMAR, SEZ6, SFSWAP, SGK1, SH2B2, SH2D4A, SH3BP4, SH3PXD2A, SH3PXD2B, SH3RF3, SHANK2, SHF, SHISA4, SHTN1, SIAH3, SIGLEC12, SIGLEC7, SINHCAF, SIX5, SKAP1, SKI, SKIC2, SLC10A6, SLC12A4, SLC16A3, SLC17A1, SLC17A8, SLC18A2, SLC19A3, SLC25A37, SLC27A1, SLC27A2, SLC29A2, SLC2A7, SLC2A9, SLC34A1, SLC35B3, SLC35E2B, SLC35F3, SLC38A10, SLC38A7, SLC39A1, SLC39A11, SLC43A3, SLC44A2, SLC44A3, SLC44A4, SLC45A2, SLC45A4, SLC46A1, SLC48A1, SLC49A3, SLC49A4, SLC4A1, SLC51B, SLC5A1, SLC5A12, SLC67A2, SLC6A18, SLC6A9, SLC7A10, SLC7A4, SLC7A5, SLC8A3, SLC9A3, SLC9D1, SLFN12L, SLIT3, SLMAP, SLN, SLURP1, SMAD7, SMARCA5, SMIM24, SMOC2, SMPD3, SMTN, SNED1, SNTG2, SNX8, SOD3, SORBS2, SORCS2, SORT1, SPATA19, SPATA20, SPEF1, SPEN, SPHK2, SPI1, SPIDR, SPINT1, SPIRE2, SPNS3, SPOCK2, SPSB1, SRC, SRF, SRGAP3, SRM, SRP19, SSBP3, SSH1, ST7, STAC3, STAP2, STARD13, STC2, STEAP1, STIM1, STK10, STK24, STK32C, STMN1, STPG4, STX2, STXBP2, SUGP1, SULF2, SULT2B1, SUN1, SUSD2, SV2C, SVIL, SYN3, SYNE1, SYNE3, SYNGR1, SYNPO, SYT14, SYT15, SYT7, TACSTD2, TADA2B, TAF1B, TAF4, TAFA3, TAP1, TAP2, TBC1D14, TBC1D21, TBC1D23, TBC1D2B, TBCD, TBX10, TCERG1L, TCF7L2, TCOF1, TDRD10, TDRP, TECPR2, TEF, TENM2, TERB1, TES, TFAP4, TFF2, TFF3, TGFBR2, TGFBR3, TGIF1, TH, THBS1, THEM4, THEMIS2, THSD7A, TIMCC, TIMP2, TM9SF4, TMC2, TMC7, TMCC3, TMEM11, TMEM119, TMEM120A, TMEM128, TMEM132C, TMEM14A, TMEM212, TMEM237, TMEM240, TMEM243, TMEM25, TMEM263, TMEM61, TMEM67, TMEM9, TMEM98, TMPRSS2, TMPRSS3, TMPRSS6, TNFAIP2, TNFAIP3, TNFRSF21, TNFRSF25, TNFSF11, TNFSF4, TNK1, TNNI3, TNNT3, TNXB, TOM1, TOMM20L, TP53INP1, TP73, TPM4, TPO, TPRG1, TPSG1, TRAF4, TRAM1, TRAP1, TRAPPC9, TRARG1, TREH, TREML1, TREX1, TRIL, TRIM10, TRIM21, TRIM47, TRIM55, TRIOBP, TRIP10, TRMT44, TRPC6, TRPC7, TRPM1, TRPM2, TRPM5, TRPV3, TRPV4, TRRAP, TSC22D4, TSNARE1, TSPAN14, TSPAN18, TSPAN4, TSPAN5, TSPAN9, TSSC4, TTBK1, TTC23, TTC33, TTC39C, TTC7B, TTLL10, TTYH1, TTYH3, TUBGCP2, TULP4, TXLNA, TYK2, UBE2D1, UBE2E2, UBE4B, UBTF, UCP2, UHRF1, ULK2, UMODL1, UNC5A, UNC79, UNKL, URAD, USP13, USP18, USP22, USP36, USP42, USP43, USP44, USP47, USP48, USP6NL, UVSSA, VARS1, VAV2, VEPH1, VGLL4, VIP, VNN1, VPS18, VPS28, VPS52, VSIG10L, VSIG2, VSTM4, VWA5B2, VWA7, VWC2L, VWCE, VXN, WDFY4, WDR25, WDR64, WDR90, WDSUB1, WNT5B, WT1, WWC1, WWOX, WWP1, XXYLT1, YPEL3, YTHDC1, YTHDF2, ZBTB12, ZBTB16, ZBTB20, ZBTB4, ZBTB9, ZC3H12D, ZFR2, ZFYVE21, ZKSCAN1, ZMIZ1, ZMYND10, ZNF107, ZNF225, ZNF232, ZNF292, ZNF296, ZNF365, ZNF385A, ZNF396, ZNF423, ZNF44, ZNF486, ZNF500, ZNF518A, ZNF574, ZNF577, ZNF580, ZNF589, ZNF638, ZNF681, ZNF766, ZNF83, ZNF844, ZNRF2, ZSCAN10, ZSCAN21
